Gene lists read by software from the paper's tables and supplementary files (Rummagene). Names were converted to human gene symbols, whatever the organism studied; row order is not kept.

Genes (22): KDM3A, ASH1L, HDAC8, HDAC7, EHMT2, SETD2, KDM1A, HDAC2, KDM4A, HDAC1, HDAC6, KDM6A, KDM2A, FBXO25, KAT2A, HDAC5, KDM4B, HDAC4, EZH2, HDAC3, HDAC9, KAT2B
Column: fendo-14-1126787.nxml--Enzyme
Caption: MSCs differentiation. The roles of histone modification in MSCs' osteogenic differentiation are summarized in **Table 1**  Histone modification in MSCs’ osteogenic differentiationSETD2H3K36me3FBXO25ASH1LJMJD2B/KDM4BG9ALSD1H3K4me2KDM1A.Not givenKDM2AKDM3AKDM4AKDM4BDMSCs(Human)KDM6AEZH2P300H3K27acH3K9ac H3K27acGCN5H3K9ac H3K14acPCAFHDAC1HDAC1&2H3K9acHDAC1SIRT1&2HDAC2HDAC2&3HDAC3HDAC4HDAC5HDAC6HDAC7HDAC8HDAC9

Paper: PMC10025550
